Paper: PMC10733425
Gene lists read by software from the paper's tables and supplementary files (Rummagene). Names were converted to human gene symbols, whatever the organism studied; row order is not kept.

Column: 41598_2023_50144_MOESM3_ESM.xlsx-Sheet1-Supplementary_Table_2_Genes_associated_with_traumatic_brain_injury_in_the_OMIM_database
Caption: Supplementary Information 3
Genes (135): ADAT3 ADCY1 ADCY2 ADCY8 AFG2A ANXA11 APC APC2 ATP6V0A1 B3GALNT2 B4GAT1 BAALC BABAM2 BASP1 BCAS1 BDNF BEAN1 BEGAIN BEX1 BEX2 BRI3 BSX C19orf12 CAMK4 CKB CLCN3 CLCN6 CNR1 COASY COL4A1 COL4A2 COLGALT1 CRAT CRPPA CSF1R CTNNA2 DAG1 DARS2 DBX1 DHX37 DLL1 DMBT1 DYNC1I2 EN1 EPHB2 EXOC7 EXOC8 EXOSC5 FARSA FARSB FKRP FKTN FTL GAD1 GBX1 GBX2 GMPPB GOLGA2 GRM7 GSTM3 HK1 HLA-B HNRNPR HPDL IL6 JAM3 KAT5 KIF26A KIF2A KIF5C KRAS LARGE1 LIPT2 LMBRD2 LMO3 MAPK8IP3 MED17 MFSD2A MPDZ NACC1 NAXD NAXE NFIA NINJ2 NOVA2 NRROS NSRP1 PANK2 PGAP1 PIGU PLA2G6 PLAA POMGNT1 POMGNT2 POMK POMT1 POMT2 PPFIBP1 PPP1R12A PPP1R21 PPP2CA PRUNE1 PTGDS PTPN23 PYGB RAB3B RAC3 REPS1 RERE RHEB RHOA RXYLT1 SEBOX SHMT2 SMC1A SMG9 SMPD4 STX1A TAF8 TBCD TBR1 TRAPPC12 TRAPPC4 TRAPPC6B TUBB TUBB2A TUBB2B TUBB3 TUBG1 UBTF WDR4 WDR45 WDR45B WDR81 ZIC1

Column: 41598_2023_50144_MOESM2_ESM.xlsx-GeneCards-SearchResults-Supplementary_Table_1_Genes_associated_with_traumatic_brain_injury_in_the_GeneCards_database
Caption: Supplementary Information 2
Genes (1921): ABAT ABCA2 ABCA4 ABCA7 ABCB1 ABCB7 ABCC1 ABCC2 ABCC3 ABCC4 ABCC5 ABCC8 ABCC9 ABCD1 ABCF1 ABCG2 ABO ACAN ACBD3 ACBD6 ACD ACE ACE2 ACHE ACKR2 ACOT7 ACP3 ACTA2 ACTB ACTC1 ACTG1 ACTN1 ACVR1 ACVR1B ACVR2A ADA ADAM10 ADAM12 ADAMTS12 ADAMTS13 ADAMTS15 ADAMTS2 ADAMTS4 ADAMTSL1 ADCY10 ADCY5 ADCYAP1 ADCYAP1R1 ADGRE1 ADGRG1 ADGRV1 ADIPOQ ADK ADNP ADORA1 ADORA2A ADORA3 ADRA1A ADRA2A ADRA2B ADRB2 ADSL AFF1 AFG2A AFG2B AFP AGER AGMAT AGO1 AGO2 AGRN AGT AGTR1 AHCY AHI1 AHRR AIF1 AIFM1 AIM2 AIMP1 AK5 AKR1B1 AKT1 AKT3 ALB ALDH1A2 ALDH5A1 ALDH7A1 ALDH9A1 ALG14 ALOX12 ALPL ALPP ALS2 AMY1A AMY1B AMY1C ANG ANGPTL4 ANK3 ANKFN1 ANKK1 ANKRD55 ANO6 ANXA2 ANXA5 AOC1 AP1S2 APBB1 APC APLN APLNR APOA1 APOB APOC1 APOD APOE APP APTX AQP1 AQP4 AQP7 ARC ARFGEF2 ARG1 ARHGEF16 ARHGEF9 ARRB2 ARSA ART3 ARX ASAH1 ASIC1 ASIP ASPH ATF3 ATM ATN1 ATOH7 ATP13A2 ATP1A2 ATP1A3 ATP1A4 ATP1B2 ATP2A3 ATP2B4 ATP5F1E ATP6AP2 ATP6V0C ATP6V1B2 ATP8A1 ATRN ATXN1 ATXN2 ATXN3 AVP AVPR1A AVPR1B AXIN1 AZIN2 B2M B3GALNT2 BACE1 BAD BAG1 BAK1 BAX BBC3 BCAT1 BCHE BCKDK BCL11B BCL2 BCL2A1 BCL2L1 BCL2L11 BCL9 BDKRB2 BDNF BECN1 BGLAP BID BLK BLOC1S1 BLTP1 BLVRB BMAL1 BMP1 BMP2 BMP4 BMP6 BMP7 BMX BPTF BRAT1 BRCA1 BRD2 BTG2 BTK BTLA C19orf12 C19orf53 C1QB C1R C1S C2CD4A C3 C3AR1 C4A C5 C5AR1 C9orf72 C9orf78 CA2 CA4 CACNA1A CACNA1B CACNA1C CACNA1G CACNA1H CACNA1I CACNA2D1 CACNB4 CACNG2 CACNG3 CALB1 CALB2 CALCA CALM1 CAMK2G CAMK2N1 CAMKK2 CAMSAP2 CANT1 CAP1 CAPN1 CAPN2 CAPN3 CAPN8 CAPN9 CAPNS1 CAPNS2 CARD16 CARD9 CARS2 CASP1 CASP14 CASP2 CASP3 CASP7 CASP8 CASP9 CASR CAST CAT CAV1 CBS CC2D2A CCDC124 CCDC85A CCDC85B CCDC85C CCDC88C CCK CCKBR CCL11 CCL13 CCL17 CCL18 CCL2 CCL20 CCL3 CCL4 CCL5 CCN2 CCN4 CCNA2 CCNB1 CCND2 CCNF CCR1 CCR2 CCR5 CCR6 CD14 CD151 CD163 CD180 CD24 CD276 CD300E CD300LB CD34 CD36 CD38 CD4 CD40LG CD44 CD68 CD79A CD80 CD86 CD9 CDC20 CDH1 CDH2 CDH4 CDH5 CDK1 CDK5 CDKL5 CDKN3 CEACAM5 CEACAM7 CELSR2 CEP104 CEP126 CEP128 CEP290 CERS1 CFAP43 CFAP47 CFB CFI CFL1 CFLAR CGA CHAT CHCHD10 CHCHD2 CHD1 CHD3 CHEK2 CHKA CHLSN CHMP2B CHMP4B CHP2 CHRM1 CHRM2 CHRNA2 CHRNA4 CHRNA7 CHRNB2 CHST1 CHST11 CHST6 CHUK CILK1 CISD2 CISH CITED2 CKB CKM CKMT1B CLCN2 CLDN1 CLDN12 CLDN3 CLDN5 CLDN7 CLEC1B CLEC4D CLEC4E CLEC6A CLEC7A CLN5 CLN6 CLN8 CLOCK CLU CMKLR1 CNP CNR1 CNR2 CNTF CNTN2 CNTNAP2 COBL COCH COL11A1 COL11A2 COL17A1 COL18A1 COL1A1 COL1A2 COL2A1 COL3A1 COL4A1 COL4A2 COL4A3 COL4A4 COL5A1 COL5A2 COL6A5 COL7A1 COL8A2 COL9A1 COL9A2 COL9A3 COMP COMT CORIN COX5A CP CPA6 CPB2 CPLANE1 CPQ CPT1B CPT2 CPZ CR2 CRABP2 CRAT CRB1 CREB1 CREB5 CREBBP CRH CRHBP CRHR1 CRHR2 CRP CRYAA CRYAB CS CSF1 CSF1R CSF2 CSF3 CSF3R CSMD1 CSNK1A1 CSNK1G1 CSPG4 CST3 CST5 CSTA CSTB CTC1 CTHRC1 CTNNA1 CTNNB1 CTRC CTSB CTSC CTSD CTSG CTSK CTSL CUEDC2 CUL4B CWH43 CX3CL1 CX3CR1 CXADR CXCL1 CXCL10 CXCL12 CXCL13 CXCL2 CXCL8 CXCR1 CXCR2 CXCR3 CXCR4 CXCR5 CYBB CYCS CYFIP1 CYLD CYP19A1 CYP1A2 CYP1B1 CYP21A2 CYP2B6 CYP2C19 CYP2C9 CYP2D6 CYP2E1 CYP3A4 CYP46A1 CYSLTR1 CYSLTR2 D2HGDH DAPK1 DBH DCC DCD DCLRE1C DCTN1 DCX DDX3X DDX50 DDX6 DEAF1 DEFB4A DEPDC5 DES DGKH DIAPH1 DICER1 DISP1 DKK1 DKK4 DLG4 DLGAP1 DLGAP2 DLGAP3 DMD DNAH8 DNAH9 DNMT1 DNMT3B DOCK2 DOCK4 DOCK7 DOCK8 DPH1 DPP4 DPP6 DPT DPYSL2 DR1 DRD1 DRD2 DRD3 DRD4 DSC1 DSG3 DSPP DST DUSP19 DYNLL1 DYNLRB1 DYSF DZIP1L E2F1 ECRG4 EDC3 EDF1 EDN1 EDNRA EDNRB EEF1A1 EEF1A2 EEF2 EFHC1 EFHC2 EGF EGFL7 EGFR EGR1 EHMT2 EIF2B5 EIF2S1 EIF2S2 EIF2S3 ELANE ELN ELOA ELP4 EML1 EMP2 ENG ENO2 ENO3 EP300 EPAS1 EPCAM EPHA4 EPHB1 EPHB2 EPM2A EPM2AIP1 EPO EPOR EPRS1 EPX ERBB2 ERI1 ERN1 ESAM ESD ESR1 ESR2 EWSR1 EXOSC9 EXPH5 EXT1 EXT2 EZR F10 F11 F11R F13A1 F2 F2R F2RL1 F3 F5 F7 F8 F9 FAAH FABP1 FABP12 FABP2 FABP3 FABP7 FAIM2 FAM13A FAM149B1 FANCB FANCD2 FANCI FAP FAR1 FAS FASLG FASN FBN1 FCER1G FCGR1A FCGR2A FCGR3A FCGR3B FCN3 FCRL6 FDFT1 FDXR FEN1 FES FGA FGF1 FGF10 FGF2 FGF21 FGFR1 FGFR2 FGFR3 FGL2 FIG4 FKBP1A FKBP3 FKBP4 FKBP5 FKRP FKTN FLCN FLNA FLT3 FLT3LG FLVCR1 FMN2 FMR1 FN1 FNDC5 FOLR1 FOS FOSB FOXC1 FOXC2 FOXJ1 FOXO1 FOXO3 FOXP2 FPR1 FREM1 FTH1 FURIN FUS FYN FZD1 FZD3 G0S2 G3BP1 G3BP2 G6PD GABBR1 GABBR2 GABRA1 GABRA2 GABRA3 GABRA4 GABRA5 GABRB3 GABRD GABRG2 GABRR2 GAD1 GAD2 GADD45A GAL GALK1 GALNS GAMT GAP43 GAPDH GAS6 GAST GBA1 GC GDF15 GDNF GFAP GGA3 GGT1 GH1 GHRH GHRL GHSR GJA1 GJB2 GJB6 GJD2 GLA GLP1R GLUD1 GLUL GNAO1 GNAS GNB4 GNRH1 GORASP1 GOSR2 GP1BA GP6 GPHN GPR17 GPSM2 GPT GRIA1 GRIA2 GRIA3 GRIA4 GRIK1 GRIK2 GRIK3 GRIN1 GRIN2A GRIN2B GRIN2D GRM1 GRM2 GRM3 GRM4 GRM5 GRM7 GRM8 GRN GSDMC GSK3B GSN GSR GSTA3 GSTM1 GUCY2C GUF1 GYPE GYS1 H1-10 H2AC18 H2AX HARS1 HBA1 HBA2 HBB HBG2 HCN1 HCN2 HCN4 HCRT HCRTR1 HCRTR2 HDAC2 HDAC6 HECW2 HESX1 HFE HGF HGFAC HGS HIF1A HK3 HLA-A HLA-B HLA-DPB1 HMBS HMGB1 HMGCR HMOX1 HMOX2 HNMT HNRNPA1 HNRNPA2B1 HNRNPAB HNRNPC HNRNPD HNRNPUL1 HOMER1 HP HPSE HPX HRK HS1BP3 HSD11B2 HSP90AA1 HSP90AB1 HSPA1A HSPA4 HSPA8 HSPB1 HSPB2 HSPBAP1 HSPD1 HSPG2 HTR1A HTR1B HTR1D HTR2A HTR2B HTR2C HTR3A HTR3B HTR4 HTR6 HTRA1 HTRA2 HTT HYAL2 HYDIN HYLS1 HYOU1 IBSP ICAM1 IDE IDH2 IDS IER3IP1 IFNA2 IFNB1 IFNG IFNGR2 IFNL3 IFT56 IFT80 IGF1 IGF2 IGFBP1 IGFBP3 IGFBP6 IGFL3 IL10 IL11 IL12B IL13 IL15 IL16 IL17A IL17RA IL18 IL18BP IL18R1 IL1A IL1B IL1R1 IL1RAP IL1RAPL2 IL1RN IL2 IL2RA IL2RB IL3 IL33 IL33R IL4 IL5 IL6 IL6R IL6ST IL7 INHBA INO80C INS INSR INTS6 INVS IQCB1 IQCK IRF4 ISG15 ITGA2 ITGA2B ITGA5 ITGAD ITGAL ITGAM ITGAV ITGAX ITGB1 ITGB2 ITGB3 ITGB4 ITGB7 ITGB8 ITIH4 ITM2B IVL JAG1 JAM2 JAM3 JHY JPH2 JPH3 JRK JUN JUNB JUP KANSL1 KARS1 KAT2B KAZN KCNA1 KCNA2 KCNB1 KCNC1 KCND2 KCNH1 KCNH2 KCNJ10 KCNJ11 KCNJ3 KCNJ5 KCNJ6 KCNJ8 KCNMA1 KCNMB3 KCNMB4 KCNN1 KCNN2 KCNN4 KCNQ1 KCNQ2 KCNQ3 KCNT1 KCTD7 KDM3A KDR KIAA1143 KIDINS220 KIF4A KIF7 KIRREL2 KIT KITLG KL KLB KLF4 KLHL24 KLHL40 KLK4 KLK6 KLRK1 KMT2E KNG1 KRAS KRT1 KRT10 KRT12 KRT14 KRT16 KRT18 KRT2 KRT3 KRT5 KRT8 KRT9 KRTAP5-5 KY L1CAM LACTB LAMA1 LAMA2 LAMA3 LAMB3 LAMC1 LAMC2 LBP LCN2 LDLR LEP LEPR LGALS3 LGI1 LGI4 LGR6 LHX2 LHX3 LHX4 LIAS LIF LILRB2 LILRB4 LIPN LMNB2 LMOD1 LMOD3 LMX1B LOX LOXL1 LOXL2 LPA LPAR1 LPAR2 LPIN1 LRBA LRG1 LRP1 LRP2 LRP3 LRP4 LRP6 LRPAP1 LRRC15 LRRC32 LRRC4C LRRK2 LSR LTA LTBP2 LTF LYVE1 MAB21L1 MACROD2 MAD1L1 MAOA MAOB MAP2 MAP3K13 MAP3K5 MAP3K7 MAP7D1 MAPK1 MAPK10 MAPK14 MAPK3 MAPRE1 MAPT MARCHF6 MARK2 MASP2 MATN1 MB MBD4 MBL2 MBP MC2R MCAM MCIDAS MDK ME2 MECP2 MED12L MED23 MED31 MEDAG MEF2C MEFV METAP2 MFSD2A MFSD8 MGP MIB1 MIF MIP MLH1 MLLT1 MLLT3 MME MMP1 MMP10 MMP11 MMP12 MMP13 MMP14 MMP15 MMP19 MMP2 MMP20 MMP28 MMP3 MMP7 MMP8 MMP9 MMRN1 MOAP1 MOBP MOG MORN4 MPDZ MPO MPP1 MPZ MRC1 MRM2 MS4A1 MS4A4A MSH2 MSI1 MSRA MSX1 MT-ATP6 MT-ATP8 MT-CO2 MT-CO3 MT-CYB MT-ND1 MT-ND5 MT4 MTHFD1 MTHFR MTHFS MTM1 MTMR2 MTOR MTR MUC1 MUC21 MYB MYBPC1 MYC MYCL MYD88 MYH15 MYH7 MYH9 MYLK MYLK2 MYO5B MYOC MYOD1 MYOG MYOZ2 NACC1 NAGLU NAMPT NAV1 NBEA NCAM1 NCR1 NDE1 NDFIP1 NDRG1 NDUFA8 NDUFV1 NEDD4 NEDD4L NEFH NEFL NES NETO1 NEU1 NEUROG3 NEXMIF NFASC NFATC1 NFE2L2 NFIA NFKB1 NGB NGF NGFR NHERF1 NHLRC1 NID1 NINJ1 NISCH NKX2-1 NLGN1 NLGN3 NLRP1 NLRP3 NLRX1 NMNAT1 NMT1 NMUR2 NNMT NOS1 NOS1AP NOS2 NOS3 NOTCH1 NOTCH2NLC NOTCH3 NOX4 NPC1 NPC2 NPFF NPHP1 NPHP3 NPHP4 NPPA NPPB NPRL2 NPRL3 NPY NPY2R NQO1 NR1H2 NR3C1 NR3C2 NR4A1 NR4A2 NR5A1 NREP NRG1 NRGN NRP1 NSUN2 NT5E NTF3 NTF4 NTN1 NTRK1 NTRK2 NTRK3 NTS NUCB2 NUDC NUDT6 NUS1 OCLN OCM ODC1 OFD1 OGN OLFM4 OLIG1 OLIG2 OPA1 OPHN1 OPN4 OPRD1 OPRK1 OPRL1 OPRM1 OPTN OSM OSTF1 OTC OTUD5 OTUD6B OTX1 OTX2 OXR1 OXT OXTR P2RX3 P2RX4 P2RX7 P2RY12 P2RY4 P3H3 P4HB P4HTM PA2G4 PABPC1 PACRG PAFAH1B1 PAH PAK5 PALS1 PALS2 PANX1 PARK7 PARP1 PAX5 PAX6 PCDH19 PCNA PCSK1 PCSK1N PCSK2 PCSK9 PDAP1 PDE4A PDE4D PDE5A PDGFB PDGFRA PDGFRB PDGFRL PDIA3 PDLIM7 PDPN PDYN PEBP1 PECAM1 PENK PER2 PER3 PERCC1 PF4 PFKFB3 PFN2 PGM3 PGR PHF21A PHF6 PICK1 PIEZO1 PIGA PIGK PIGM PIGN PIGQ PIGW PIK3C2A PIK3CA PIK3CB PIK3R1 PIK3R2 PIK3R5 PINK1 PIR PITX2 PKD1 PKHD1 PLA2G2A PLA2G6 PLA2G7 PLAT PLAU PLAUR PLCG2 PLEC PLEK PLG PLIN2 PLOD1 PLOD2 PLPBP PLPPR5 PLVAP PML PMM2 PMP22 PNKP PNOC PNPLA3 PNPLA6 POLG POLI POLR2A POMC POMGNT1 POMK PON1 POSTN POU1F1 POU4F1 POU5F1 PPARA PPARD PPARG PPBP PPIA PPIG PPM1F PPP2R2B PPP3CC PRAME PRDX2 PRDX6 PREP PRG4 PRICKLE1 PRICKLE2 PRKAA1 PRKACA PRKAR1B PRKCA PRKCE PRKCZ PRKG1 PRKN PRKRA PRL PRNP PROC PRODH PROK2 PROP1 PRPH PRRT2 PRSS8 PRTFDC1 PRTN3 PSEN1 PSEN2 PSENEN PSMB5 PTAFR PTCH1 PTEN PTGDS PTGER2 PTGER3 PTGFR PTGIS PTGS1 PTGS2 PTH PTK2 PTK2B PTK7 PTPRD PTPRQ PTPRZ1 PVALB PXDN PYDC1 PYGM QPRT RAB5A RAC1 RAPGEF2 RARG RBFOX3 RBM17 RBM5 RBP4 RCAN2 REG3A RELA RELN REN REST RETN RETREG1 RFC3 RFWD3 RGMA RGS2 RHD RHOA RHOB RHOD RIC8B RIPK1 RMDN2 RNASE11 RNASE3 RNASEH2B RND3 RNF187 RORA RORB RPGRIP1L RPL35 RPL36A-HNRNPH2 RPS26 RPS27A RS1 RTL8C RTN4 RTN4R RTRAF RUNX2 S100A1 S100A10 S100A3 S100A4 S100A8 S100A9 S100B S1PR1 S1PR3 SAA1 SAG SAMD12 SARM1 SBF2 SCARB2 SCG3 SCGB1A1 SCGN SCN10A SCN11A SCN1A SCN1B SCN2A SCN3A SCN4A SCN5A SCN7A SCN8A SCN9A SCUBE1 SDC2 SDHB SDS SEC24D SELE SELL SELP SEMA6B SEPTIN4 SERBP1 SERPINA1 SERPINA3 SERPINA6 SERPINA7 SERPINB1 SERPINB2 SERPINB4 SERPINC1 SERPINE1 SERPINF1 SERPINF2 SERPINH1 SERPINI1 SETBP1 SETD1A SETD1B SETX SFMBT1 SFPQ SFRP1 SFRP4 SFTPB SFTPC SFTPD SGCD SGCE SGK1 SGSH SHANK3 SHBG SHC1 SHQ1 SIAH3 SIGLEC14 SIL1 SIPA1L2 SIRT7 SKIC2 SKIC3 SLC11A1 SLC11A2 SLC12A2 SLC12A5 SLC12A7 SLC13A3 SLC15A2 SLC16A1 SLC16A12 SLC16A2 SLC17A5 SLC17A7 SLC18A2 SLC18A3 SLC19A1 SLC1A1 SLC1A2 SLC1A3 SLC1A4 SLC1A5 SLC20A1 SLC20A2 SLC22A1 SLC22A2 SLC22A3 SLC22A5 SLC24A3 SLC25A20 SLC25A22 SLC25A24 SLC26A3 SLC27A1 SLC27A4 SLC28A2 SLC29A1 SLC29A2 SLC29A4 SLC2A1 SLC2A10 SLC2A13 SLC2A4 SLC35A3 SLC38A1 SLC38A2 SLC38A3 SLC38A5 SLC44A1 SLC45A1 SLC49A3 SLC4A3 SLC4A4 SLC4A8 SLC51A SLC5A1 SLC5A3 SLC5A5 SLC5A6 SLC6A1 SLC6A11 SLC6A13 SLC6A17 SLC6A2 SLC6A20 SLC6A3 SLC6A4 SLC6A6 SLC6A8 SLC6A9 SLC7A1 SLC7A11 SLC7A2 SLC7A3 SLC7A5 SLC7A6OS SLC7A8 SLC8A2 SLC9A1 SLC9A3 SLC9A6 SLCO1C1 SLCO2B1 SLCO3A1 SLFN14 SLITRK1 SLITRK5 SLPI SMAD2 SMAD3 SMAD4 SMAD7 SMARCA2 SMARCA4 SMARCAD1 SMARCB1 SMARCC1 SMCO4 SNAI2 SNCA SNCAIP SNCB SNCG SNIP1 SNPH SOAT1 SOCS2 SOD1 SOD2 SORL1 SORT1 SOX2 SOX6 SP4 SPAG17 SPAG6 SPARC SPARCL1 SPAST SPG21 SPINT1 SPINT2 SPOCD1 SPP1 SPTA1 SPTAN1 SQSTM1 SRD5A1 SRD5A2 SREBF1 SREBF2 SRF SRGN SRP14 SRPK1 SRPK3 SRPX2 SRR SST ST14 ST3GAL3 ST3GAL5 STAMBP STAR STARD7 STAU1 STC1 STING1 STIP1 STK36 STMN1 STRADA STX1B STX3 STXBP1 SUFU SULF1 SULT1A3 SV2A SV2B SYK SYN1 SYN2 SYNE1 SYNGAP1 SYP SYT1 SYT16 SYT9 TAB2 TAC1 TACR1 TACR2 TACSTD2 TAGLN TANC2 TARDBP TBC1D24 TBK1 TBXA2R TCF21 TCF4 TCN2 TCTN1 TCTN2 TCTN3 TENM4 TEP1 TERF1 TERF2 TERT TET1 TET2 TF TFF2 TFPI2 TFRC TG TGFA TGFB1 TGFB1I1 TGFB2 TGFBI TGFBR2 TGIF1 TGM2 TGM5 TH THBD THBS1 THOC6 THPO THSD1 THSD4 TIA1 TIGAR TIMP1 TIMP2 TJP1 TJP2 TJP3 TLL1 TLR1 TLR2 TLR3 TLR4 TLR9 TM2D1 TMBIM6 TMCO1 TMEM106B TMEM119 TMEM147 TMEM150B TMEM216 TMEM67 TMEM92 TMPO TMPRSS15 TMPRSS6 TMTC3 TNC TNF TNFAIP3 TNFAIP6 TNFRSF10A TNFRSF10B TNFRSF10C TNFRSF11A TNFRSF11B TNFRSF17 TNFRSF18 TNFRSF1A TNFSF10 TNFSF11 TNFSF12 TNFSF15 TNIP3 TNK1 TNNT2 TNRC6A TNXB TOMM40 TOR1A TOX3 TP53 TP63 TP73 TPH1 TPH2 TPP1 TPPP3 TRAPPC10 TRAPPC6B TREM2 TREX1 TRH TRHR TRIM13 TRIM71 TRIM72 TRIM9 TRMT44 TRPA1 TRPC4 TRPM4 TRPM7 TRPM8 TRPS1 TRPV1 TRPV3 TRPV4 TSC1 TSC2 TSC22D3 TSHB TSHR TSPEAR TSPO TTC21B TTC29 TTC7A TTF2 TTR TUBA1A TUBA1B TUBB TUBB3 TXN TXNIP TYROBP UBA1 UBC UBE3A UBE4A UBQLN2 UCHL1 UCN UCN2 UCP1 UCP2 UFD1 UROD USH2A USP29 USP4 USP6 VAC14 VARS2 VASP VCAM1 VCAN VCL VCP VDAC1 VDR VEGFA VEGFC VGF VIM VIPR1 VPS53 VSIG4 VSX1 VTN VWA2 VWF WDR37 WDR45B WDR81 WFIKKN2 WNT1 WWC1 WWOX XDH XIAP XK XRCC1 YBX1 YEATS2 ZBTB16 ZBTB20 ZBTB38 ZDHHC9 ZEB1 ZEB2 ZFP36L1 ZGRF1 ZIC3 ZNF318 ZNF469 ZNF804A ZNFX1
